Paper: PMC12081665 (part 7 of 7)
Source: Rummagene, which extracts columns of genes from supplementary tables. Genes are given as human symbols even where the study used another organism, and not in the table's order.

Column: 44321_2025_221_MOESM5_ESM.xlsx-Up_NT_vs_GFP-Gene_name
Genes (1745): ABCA10, ABCA5, ABCA6, ABCA9, ABCB1, ABCC1, ABCC11, ABCG2, ABHD12, ABHD15, ABHD18, ABHD3, ABHD4, ABHD6, ABRACL, ABTB2, ACAP3, ACAT2, ACBD5, ACHE, ACOX1, ACSBG1, ACSL1, ACTA1, ACTN2, ACTRT3, ACVR1C, ADAMTS8, ADAMTSL4, ADCY9, ADGRG1, ADGRG6, ADM, ADPRM, ADRA2A, ADRB1, AFAP1L1, AGTR1, AHR, AIF1L, AIFM2, AK4, AK5, AKAP13, AKR1A1, AKR1C2, ALCAM, ALDH3A1, ALKBH5, ALOX12, ALOXE3, ALX4, AMPD3, ANG, ANGPTL1, ANGPTL2, ANKHD1, ANKRD12, ANKRD18B, ANKRD36, ANKRD36C, ANKRD61, ANKS1B, ANO5, ANTXR2, ANXA11, ANXA3, AP1M2, AP1S2, AP2A2, AP4M1, AP5Z1, APBA1, APBB3, APH1A, APLN, APOBR, APOC1, APOL2, APOOL, AQP3, ARC, ARFGEF3, ARHGAP20, ARHGAP23, ARHGAP29, ARHGEF28, ARHGEF6, ARID3C, ARL5C, ARMC5, ARPC1B, ARRB1, ARRDC2, ASAH1, ASB6, ASCL4, ASIC1, ASPNAT, ATF5, ATG16L2, ATM, ATOH1, ATOSA, ATP10D, ATP1A3, ATP2A1, ATP2B1, ATP5MF-PTCD1, ATP6V0A1, ATP6V0C, ATP6V0D1, ATP6V1B2, ATP6V1C1, ATP6V1D, ATP6V1F, ATP6V1H, ATP7A, ATPAF2, AVPI1, B3GALNT2, B3GAT2, B3GNT2, BAAT, BACE2, BACH1, BAG1, BARHL2, BARX2, BATF3, BAZ1A, BBOF1, BBS9, BCAN, BCL11A, BCL2, BEND6, BEST3, BEST4, BEX2, BHLHE40, BHLHE41, BICDL1, BIK, BLK, BLOC1S3, BLVRB, BMP2K, BMP6, BMP7, BMP8B, BNC2, BNIP3, BNIP3L, BOC, BORCS6, BRI3, BSG, BSN, BTBD19, C11orf96, C12orf57, C16orf96, C1QL2, C1QTNF9B, C20orf96, C2CD4A, C3orf70, C4A, C4orf46, C8G, C8orf82, C9orf43, CA13, CABIN1, CABLES1, CABP1, CACNA1B, CALB2, CALCB, CALCR, CALD1, CALML6, CALR, CAMK1D, CAMK2B, CAMK2D, CAMKK1, CAMLG, CAMSAP2, CARD19, CARD9, CARMIL2, CARMIL3, CARNMT1, CASKIN2, CAST, CAVIN1, CAVIN4, CBFA2T3, CCDC116, CCDC148, CCDC160, CCDC24, CCDC62, CCDC78, CCDC80, CCDC88B, CCDC88C, CCNE2, CCNO, CCNYL1, CCR10, CCR4, CCSAP, CCSER1, CD22, CD63, CD70, CD83, CD8A, CDC14A, CDC42BPG, CDCA2, CDHR1, CDK15, CDK8, CDK9, CDKL1, CDKL2, CDKL5, CDKN1A, CDKN2B, CDKN2C, CDKN2D, CDO1, CDON, CEBPA, CEBPD, CELF2, CEMIP, CEND1, CERS1, CERS3, CERT1, CFAP210, CFAP36, CFAP54, CFAP61, CGB8, CGN, CGREF1, CH25H, CHAT, CHFR, CHGA, CHKA, CHMP2B, CHPT1, CHRFAM7A, CHRM1, CHRM3, CHRM4, CHRNA7, CHST10, CHST4, CHST6, CHUK, CIART, CIMAP3, CIPC, CISH, CKM, CLCN2, CLCN5, CLDN1, CLDN6, CLIC3, CLIC5, CLIP1, CLN6, CLSTN2, CMC2, CMIP, CMTM6, CNKSR2, CNKSR3, CNNM3, CNOT6L, CNPPD1, CNR1, CNTF, CNTFR, CNTN3, CNTNAP1, CNTROB, COL10A1, COL17A1, COL19A1, COL20A1, COL25A1, COL5A3, COL8A2, COLEC12, COPRS, CORO1C, COXFA4L3, CPEB1, CPEB2, CPLX1, CPM, CPN2, CPNE8, CPQ, CPSF4, CPT1A, CR1L, CR2, CRACD, CRACR2B, CREB3L2, CRY1, CRYBB2, CRYBB3, CRYM, CSDC2, CSF1, CSF3, CSKMT, CSNK2A3, CSRNP1, CSTB, CT45A5, CTC1, CTDP1, CTH, CTIF, CTNNAL1, CTNS, CTR9, CTSA, CTSD, CTSF, CTSL, CTSV, CTTN, CUL4A, CXCR4, CYB5D1, CYP20A1, CYP2U1, CYSTM1, CYTH3, DAB2, DACT1, DAGLB, DALRD3, DAW1, DBF4B, DBP, DCAF4L1, DCAF5, DCDC2, DCHS2, DDAH1, DDHD1, DDIT3, DDN, DDX53, DECR2, DEGS2, DENND3, DENND4B, DENND5B, DGCR6, DGKE, DGKG, DGKI, DHCR7, DHDDS, DHRS13, DHRS2, DHRS9, DIPK1A, DIPK2A, DIRAS2, DLG2, DLGAP4, DLK2, DLL3, DLL4, DMGDH, DMRTA1, DMXL1, DNAAF2, DNAH3, DNAJB9, DNAJC3, DNAJC5G, DNALI1, DNPEP, DOC2A, DOK5, DPP3, DPP4, DPYS, DR1, DSC2, DST, DTNB, DTNBP1, DTX3L, DUSP12, DUSP14, DUSP3, DUSP5, DUSP7, DUSP9, DXO, DYNC1LI1, DYNC2H1, DYNLT2B, DYNLT4, EBF2, ECE1, ECHDC2, ECI2, ECM1, ECPAS, EDARADD, EEPD1, EFCAB8, EFCC1, EFNA1, EFNA3, EFR3B, EGLN2, EGLN3, EGR1, EGR2, EHD1, EID3, EIF2B4, EIF4A3, ELAPOR2, ELF1, ELF4, ELMO1, ELOC, ELOVL7, ELSPBP1, EML5, EMP3, EMX1, ENDOD1, ENDOG, ENO2, ENOX1, ENTPD7, ENTREP1, EPAS1, EPCAM, EPHA10, EPHA5, EPHA6, EPHA8, EPHX4, EPOR, ERBB3, ERC2, ERFE, ERLIN1, ESR2, ESYT1, ESYT2, ETFDH, ETV4, ETV7, EVA1C, EVI5, EVX2, EXPH5, EZH2, EZR, F12, FABP3, FAM117B, FAM124A, FAM131C, FAM13C, FAM151B, FAM153A, FAM171B, FAM174B, FAM174C, FAM222A, FAM241B, FAM78A, FAM81A, FAM8A1, FANK1, FBXL13, FBXL14, FBXO10, FBXO2, FBXO25, FBXO27, FBXO31, FCRLB, FEZ1, FGD6, FGF12, FGF18, FGF22, FGF8, FGL2, FHL1, FIBCD1, FIGN, FILIP1L, FITM2, FKBP14, FKBP5, FKBP7, FLCN, FLNC, FLRT1, FLVCR1, FLYWCH1, FMO1, FMO2, FNDC10, FNIP2, FOS, FOSB, FOSL2, FOXB2, FOXD1, FOXK2, FOXL2NB, FOXN3, FOXO3, FRK, FRMD3, FRMD5, FRMD8, FRY, FSCN2, FST, FSTL3, FSTL4, FTL, FUT8, FYTTD1, FZD5, FZD8, GAB2, GABARAPL1, GABRA2, GAD1, GADD45A, GADD45B, GALNT14, GALNT18, GALNTL6, GALR2, GAP43, GARIN6, GATA2, GBE1, GCGR, GCHFR, GCLC, GCNA, GCNT2, GCNT4, GDF10, GDF6, GDNF, GDPD3, GFPT1, GFRA1, GHR, GIPR, GLA, GLB1, GLDC, GLIPR2, GLRX2, GLUD1, GLUD2, GM2A, GMDS, GMEB2, GMPR, GNA13, GNA15, GNAI2, GNAO1, GNB5, GNG10, GNG12, GNG8, GNL1, GNS, GOLGA4, GOLGA6L4, GOLGA7B, GOLGA8T, GOLM1, GP6, GPATCH3, GPD1, GPD2, GPER1, GPNMB, GPR12, GPR137C, GPR146, GPR155, GPR157, GPR176, GPR183, GPR85, GPRASP3, GPRC5A, GPRC5C, GREB1, GRHL1, GRIA2, GRIN1, GRINA, GRK4, GSX1, GSX2, GUCY1A1, GYPC, GZF1, H1-2, H2AC13, H2AC25, H2BC11, H2BC12, H2BC18, H2BC21, H2BC26, H2BC5, H3C10, H3C2, H3C4, H4C16, H4C8, H4C9, HACD1, HAGHL, HAPLN2, HBA1, HBA2, HBEGF, HBQ1, HDAC7, HDAC9, HDHD3, HECTD3, HERC3, HERC5, HERC6, HERPUD1, HERPUD2, HES7, HEXB, HEY2, HFE, HFM1, HIC1, HIF3A, HIRA, HJV, HLA-DOB, HLA-E, HMGXB3, HMOX1, HMOX2, HMX1, HOMER2, HOOK1, HOXC10, HPCA, HPGD, HRH1, HRH3, HS2ST1, HS3ST3B1, HS3ST5, HS6ST3, HSCB, HSD11B2, HSD17B14, HSPA2, HSPA4L, HTATIP2, HTR3A, HTR6, HTR7, HTRA2, HUS1B, ICA1L, ICAM1, ICAM5, IDI1, IER3, IFI35, IFITM10, IFRD1, IGDCC3, IGF1R, IGF2BP3, IGF2R, IGFBP3, IGFL4, IGLON5, IKZF2, IL10RA, IL12RB2, IL17D, IL23A, IL32, IL3RA, IL6R, ILDR2, ING2, INKA2, INO80C, INPP1, INPP4B, INPP5K, INSC, INSRR, IPMK, IQCJ-SCHIP1, IQGAP2, IRGM, IRX5, IRX6, ISCA1, ISG15, ISG20, ISLR2, ISM1, ISM2, ISYNA1, ITGA6, ITGAV, ITPKC, ITPR1, JADE2, JAG2, JAK2, JAKMIP1, JAM2, JCHAIN, JMJD6, JMY, JPH1, JPT1, JUNB, KAT2B, KAT6A, KAZALD1, KBTBD13, KCND3, KCNF1, KCNG3, KCNJ3, KCNJ4, KCNJ5, KCNK5, KCNMB4, KCNQ4, KCNS2, KCNV1, KCTD11, KCTD13, KCTD5, KDM4C, KDM6B, KDM7A, KDM8, KHK, KIAA1671, KIF19, KIF1A, KIF21A, KIF26B, KISS1R, KLC3, KLF10, KLF13, KLF14, KLF4, KLF5, KLF9, KLHDC8A, KLHL21, KLHL23, KLHL24, KLHL32, KLHL38, KLK2, KLRG2, KPNA3, KREMEN2, LACC1, LAGE3, LAMB3, LAMB4, LAMC2, LAPTM4B, LARGE1, LARP1B, LASP1, LAT, LAT2, LBH, LBX2, LDAF1, LDB3, LDHD, LECT2, LEFTY2, LFNG, LGALSL, LGI2, LGI3, LHX4, LHX8, LINGO1, LMNA, LMNTD1, LMO1, LMO3, LNPEP, LONRF1, LONRF2, LONRF3, LPIN2, LRCH3, LRFN4, LRIT3, LRP10, LRP11, LRP2BP, LRP8, LRRC1, LRRC10B, LRRC26, LRRC32, LRRC36, LRRC4, LRRC7, LRRC8D, LRRC9, LRRN3, LRRTM3, LRTM3, LSS, LUM, LUZP2, LXN, LY6K, LZTS2, M6PR, MACROD2, MAF, MAFB, MAFF, MAFK, MAGEB6, MAN1A1, MAN2A1, MAN2A2, MAP1LC3B, MAP2K1, MAP3K2, MAP3K3, MAP3K8, MAP7, MAPK1, MAPK3, MAPK6, MAPKAPK3, MAST2, MAT1A, MAX, MBLAC1, MCF2, MCIDAS, MCOLN1, MCOLN3, MDGA2, MEMO1, MET, MEX3B, MFSD11, MFSD12, MFSD8, MGAT4A, MICA, MICB, MIDEAS, MINDY2, MIP, MLANA, MLLT3, MMP17, MMP24, MNT, MOB3B, MORC4, MRAS, MROH1, MROH6, MRPS30, MSH4, MST1R, MT1X, MT2A, MTCL1, MTFP1, MTFR2, MTHFR, MTMR10, MTSS1, MTURN, MUC1, MXD1, MXI1, MXRA7, MYADML2, MYB, MYBL1, MYCL, MYOM2, MYRFL, N4BP3, NAAA, NAB2, NAGK, NAGPA, NAMPT, NANOS1, NAPA, NAPEPLD, NARF, NATD1, NAV1, NAV3, NBPF15, NCAM1, NCOA2, NCOA7, NDUFB10, NEBL, NECTIN1, NEDD4L, NEFH, NEFM, NEGR1, NEK5, NEK8, NELL2, NEU1, NEURL1, NEUROG2, NFATC1, NFKB1, NIBAN3, NIM1K, NKAIN1, NKIRAS1, NKPD1, NKX1-2, NLRC5, NMRK1, NMRK2, NOA1, NOAZFP, NOCT, NOL4, NOL4L, NONO, NPC1, NPC2, NPEPPS, NPHS1, NPIPB15, NPIPB4, NPIPB5, NPL, NPPC, NPTN, NPTX2, NPY1R, NQO2, NR1D1, NR1D2, NR3C2, NR4A2, NR4A3, NRCAM, NRN1, NRP2, NRROS, NRXN3, NSMAF, NSMCE2, NTN1, NTN3, NTRK2, NUDT11, NUSAP1, NXT2, OAT, OLFML2A, OLFML2B, OLIG1, ONECUT1, ONECUT3, OPTN, OR1F1, ORAI1, OSBP2, OSBPL10, OSBPL11, OSBPL6, OSGIN1, OSTF1, OSTM1, OTUD7A, OXCT2, OXGR1, P2RY14, P3H2, P4HA1, PACS1, PALM2AKAP2, PALMD, PAMR1, PAPSS1, PARD6B, PARM1, PARP10, PARP9, PCDH1, PCDH10, PCDHB13, PCDHB16, PCDHB2, PCGF1, PCSK1N, PCYT1A, PDE1B, PDE3A, PDE3B, PDE4A, PDGFA, PDGFB, PDGFRL, PDK3, PDP2, PDXDC1, PDXK, PEAR1, PEBP1, PEPD, PER1, PER3, PEX5, PEX5L, PFKFB2, PGAP4, PGF, PGM1, PGM5, PGRMC1, PHACTR3, PHF1, PHLDA2, PHLDB1, PHYHIPL, PIERCE2, PIGN, PIK3AP1, PIK3C2A, PIK3C2B, PIK3CD, PIK3IP1, PIKFYVE, PIM2, PIM3, PIP4K2C, PIP5K1B, PIP5KL1, PITPNC1, PITX1, PKIB, PKN3, PKNOX1, PKP2, PLA2G4C, PLA2G7, PLAAT1, PLAAT3, PLAU, PLBD2, PLCD1, PLCG2, PLD1, PLEKHH3, PLIN2, PLIN5, PLK3, PLK5, PLSCR1, PLXDC1, PNCK, POF1B, POLH, POLR3G, POM121L2, POMZP3, POPDC3, POU4F2, PPARGC1A, PPARGC1B, PPEF1, PPFIA3, PPIL3, PPM1H, PPM1J, PPP1R15A, PPP1R27, PPP1R3B, PPP2R5A, PPP3CC, PPTC7, PRDM12, PRDM4, PRDM8, PRELP, PREX2, PRICKLE2, PRICKLE3, PROK2, PRR16, PRR19, PRR5L, PRR7, PRRT2, PRRT4, PRSS35, PRTN3, PRUNE2, PSD, PSD4, PSMB10, PSMB9, PSPH, PTBP3, PTCD1, PTDSS1, PTGES, PTGS2, PTHLH, PTK7, PTP4A3, PTPRB, PTPRF, PTPRH, PTPRM, PTPRU, PTTG1IP, PTX3, PTX4, PWWP2B, PXDC1, PYCARD, PYGM, QPCT, RAB30, RAB32, RAB3A, RAB3IL1, RAB3IP, RAB40C, RAB6A, RAB7A, RAB9B, RABGAP1L, RAD9A, RAET1E, RAET1G, RALGAPA2, RANBP9, RAPGEFL1, RAPH1, RAPSN, RARG, RASAL1, RASD2, RASGEF1B, RASGRF1, RASGRP1, RASGRP3, RASL10A, RASL11B, RASSF6, RB1CC1, RBM15, RCN3, RDH8, REEP4, RELT, REPS2, RETSAT, REXO2, RGCC, RGMB, RGS16, RGS2, RGS20, RGS4, RGS6, RGS7, RGS9BP, RHEB, RHOBTB3, RHOQ, RILP, RIMS2, RIOK3, RIPK4, RIPPLY2, RIT1, RITA1, RNASEK, RND3, RNF125, RNF13, RNF14, RNF148, RNF149, RNF151, RNF152, RNF168, RNF19B, RNF223, RNF24, RNF43, RO60, ROPN1L, RPA4, RPL3L, RPP25, RPRM, RPS6KA4, RRAGC, RRAGD, RTEL1, RTL10, RTN4R, RUBCN, RUFY4, RUNDC3B, RXRG, S100A13, S100A2, S1PR2, SAGE1, SAMD15, SAMD4A, SAMD5, SAP30, SASH1, SAT1, SATB2, SCARB1, SCARF1, SCD, SCG3, SCGB1D2, SCHIP1, SCIN, SCN3B, SCPEP1, SCRG1, SCRT1, SCRT2, SCUBE2, SEC14L5, SEC31A, SECTM1, SELPLG, SEMA3A, SEMA5B, SEMA6A, SEMA6D, SEMA7A, SEPTIN3, SEPTIN6, SEPTIN9, SERAC1, SERGEF, SERINC2, SERINC5, SERPINB1, SERPINB6, SERPIND1, SERTAD1, SERTAD2, SETD7, SETDB2, SEZ6, SFMBT1, SFN, SFT2D2, SFTPC, SFXN3, SGTB, SH2B2, SH2D5, SH3KBP1, SH3RF2, SHC3, SHH, SHISA7, SHPK, SIAH2, SIDT1, SIRT2, SLC10A3, SLC12A2, SLC12A3, SLC12A6, SLC15A4, SLC16A10, SLC16A11, SLC16A13, SLC16A2, SLC16A6, SLC16A7, SLC17A5, SLC17A7, SLC19A2, SLC1A2, SLC20A1, SLC22A1, SLC22A4, SLC22A5, SLC23A3, SLC25A16, SLC25A19, SLC25A25, SLC25A29, SLC25A30, SLC25A38, SLC25A48, SLC25A51, SLC26A11, SLC27A2, SLC27A4, SLC27A6, SLC30A3, SLC30A4, SLC33A1, SLC34A3, SLC35A3, SLC35B2, SLC35D2, SLC35E4, SLC35F3, SLC35F6, SLC38A6, SLC39A14, SLC3A2, SLC41A2, SLC44A3, SLC49A4, SLC4A4, SLC4A9, SLC51A, SLC5A10, SLC5A11, SLC5A6, SLC60A2, SLC61A1, SLC66A1, SLC68A1, SLC6A17, SLC6A6, SLC6A8, SLC7A5, SLC8A2, SLC9A2, SLC9A7, SLC9A9, SLC9B1, SLC9B2, SLCO4A1, SLCO4C1, SLCO5A1, SLF2, SLFN5, SLIT1, SLITRK5, SLK, SMAP1, SMAP2, SMARCA2, SMG1, SMG7, SMIM1, SMIM24, SMPD1, SNAI1, SNAI3, SNAP29, SNCB, SNTB1, SNX16, SNX22, SNX30, SOAT1, SOBP, SOCS2, SOD2, SOX13, SP100, SP110, SP9, SPACDR, SPAG1, SPAG4, SPAST, SPATS2L, SPHK1, SPIRE1, SPMAP2L, SPNS1, SPP1, SPPL3, SPRED2, SPRING1, SPRY1, SPSB3, SPTBN1, SRCIN1, SREBF1, SRGAP1, SRPX, SRRD, SS18L1, SSBP4, SSC4D, ST14, ST3GAL1, ST3GAL5, ST8SIA1, ST8SIA4, STAB1, STAMBPL1, STARD9, STAT2, STC2, STEAP1, STK17B, STK26, STOM, STOX2, STUM, STX11, STX1A, STX3, STX7, STXBP1, SUCO, SULT1C2, SULT2A1, SUN3, SURF2, SURF4, SUSD2, SUSD4, SV2B, SV2C, SVEP1, SYCP2, SYDE2, SYT14, SYT17, SYT7, SYT9, SYTL2, TAC1, TACC1, TACC2, TAF4B, TAF5, TAP1, TAP2, TAPBP, TBC1D12, TBC1D3, TBC1D3F, TBC1D4, TBC1D8, TBX10, TBX19, TBX2, TCEAL4, TCF24, TCF7L1, TCHH, TDRD12, TEAD3, TEAD4, TEF, TENM4, TENT4A, TENT5A, TENT5B, TET1, TEX14, TEX15, TEX19, TFE3, TFPI2, TGFA, TGFB2, TGIF1, TICAM1, TIPARP, TIPRL, TJP2, TLCD1, TLCD3A, TLL1, TMEFF2, TMEM100, TMEM116, TMEM127, TMEM131L, TMEM144, TMEM150A, TMEM151A, TMEM158, TMEM170B, TMEM178B, TMEM184A, TMEM200B, TMEM268, TMEM33, TMEM38A, TMEM38B, TMEM51, TMEM70, TMEM88, TMPPE, TNFAIP2, TNFAIP3, TNFAIP8, TNFRSF10D, TNFRSF12A, TNFRSF19, TNFRSF9, TNFSF9, TNS2, TNS3, TOLLIP, TOR1AIP1, TOR3A, TOX2, TPBGL, TPRX2, TRAF5, TRAPPC6B, TRHDE, TRIB1, TRIB3, TRIM47, TRIM54, TRIM55, TRIM58, TRIM63, TRIM7, TRIM71, TRIM72, TRIM8, TRIM9, TRIP6, TRNAU1AP, TRNP1, TRPA1, TRPM7, TRPV1, TRPV2, TSC22D4, TSGA10, TSPAN12, TSPAN13, TSPAN4, TSPAN5, TTC21A, TTC39A, TTC39C, TTC6, TTYH2, TUB, TUBB2A, TUBB3, TUBB4B, TUBGCP6, TUFT1, TWIST1, TXLNA, TXLNB, TXNDC11, TXNDC5, TXNRD1, UAP1L1, UBE2D4, UBE2QL1, UBE4B, UBTD1, UCP2, UGDH, UGT3A2, ULBP2, ULK4, UNC13B, UNC13D, UPP1, UQCC5, USF2, USP36, UTF1, UTRN, VASN, VAT1, VCAN, VEGFA, VGF, VGLL2, VGLL3, VIM, VKORC1, VMA22, VPS11, VPS13A, VPS18, VPS37A, VPS53, VSIG10L, VSTM2A, WASHC2C, WDR19, WDR47, WDSUB1, WDTC1, WFIKKN1, WFIKKN2, WNT11, WNT7A, WNT7B, WNT9A, WSB2, WTAP, XK, XKR9, YPEL5, ZBTB1, ZBTB2, ZC2HC1C, ZCCHC2, ZCCHC8, ZDHHC11B, ZDHHC14, ZDHHC9, ZEB2, ZFAND2B, ZFAND4, ZFP1, ZFP2, ZFP28, ZFP69B, ZFP91, ZFYVE1, ZFYVE28, ZMAT3, ZMIZ1, ZNF10, ZNF114, ZNF124, ZNF165, ZNF208, ZNF257, ZNF263, ZNF296, ZNF320, ZNF34, ZNF382, ZNF470, ZNF479, ZNF486, ZNF487, ZNF516, ZNF521, ZNF525, ZNF527, ZNF528, ZNF529, ZNF536, ZNF540, ZNF565, ZNF566, ZNF568, ZNF57, ZNF570, ZNF616, ZNF695, ZNF697, ZNF701, ZNF790, ZNF799, ZNF808, ZNF823, ZNF827, ZNF829, ZNF843, ZNF850, ZNF860, ZNF880, ZNRF2, ZSCAN22, ZSCAN30

Column: 44321_2025_221_MOESM7_ESM.xlsx-TFE3_tRCC_cohort-FusionPartner; 44321_2025_221_MOESM8_ESM.xlsx-FR-US-Signature_scores-Partners_tRCC_samples
Genes (10): ASPSCR1, DVL2, GTF2H3, KHSRP, LUC7L3, MED15, NONO, PRCC, RBM10, SFPQ
